Paper: PMC7392012
Gene lists read by software from the paper's tables and supplementary files (Rummagene). Names were converted to human gene symbols, whatever the organism studied; row order is not kept.

Column: thnov10p8721.nxml--Transcription_factor
Caption: (STAT3), and NF-κB also have important roles in the regulation of CSC phenotypes (Table **1**)  Key transcriptional factors of CSCsOCT4SOX2KLF4MYCNANOGWnt/TCFSTAT3NF-κB
Genes (6): KLF4, MYC, NANOG, POU5F1, SOX2, STAT3
